Paper: PMC10729354
Source: Rummagene, which extracts columns of genes from supplementary tables. Genes are given as human symbols even where the study used another organism, and not in the table's order.

Column: 12864_2023_Article_9892.nxml--Gene_name
Caption: 1 were evaluated by the CentiScaPe plug-in and the details were shown in Table **5**  The centralities and MCODE score of candidate genes evaluated by CentiScape and CytoHubba plug-inKIF11GNL3KIF23NCAPGWDR43DLGAP5MND1CDC6ANLNCDK1WDR36ECT2NOC3LKIF20ABUB1CEP55KRR1WDR75TOP2ADHX15CENPFWDR3PRC1TPX2GNL2NUSAP1TTKMAK16RSL1D1KIF15DDX21MKI67CENPUKIAA0020KPNA2SMC2ARHGAP11ACHEK1KIF20BKNTC1SDAD1FANCIATAD2CKAP2STILWDHD1EZH2DDX10SMC4PLK4RRM1PWP1SGOL2CASC5ASPMCCNE2MIS18BP1ESF1LSG1MPHOSPH10NOP58DDX18DDX52ESCO2SPDL1CENPEKIF18ASKIV2L2
Genes (68): ANLN, ARHGAP11A, ASPM, ATAD2, BUB1, CCNE2, CDC6, CDK1, CENPE, CENPF, CENPU, CEP55, CHEK1, CKAP2, DDX10, DDX18, DDX21, DDX52, DHX15, DLGAP5, ECT2, ESCO2, ESF1, EZH2, FANCI, GNL2, GNL3, KIF11, KIF15, KIF18A, KIF20A, KIF20B, KIF23, KNL1, KNTC1, KPNA2, KRR1, LSG1, MAK16, MIS18BP1, MKI67, MND1, MPHOSPH10, MTREX, NCAPG, NOC3L, NOP58, NUSAP1, PLK4, PRC1, PUM3, PWP1, RRM1, RSL1D1, SDAD1, SGO2, SMC2, SMC4, SPDL1, STIL, TOP2A, TPX2, TTK, WDHD1, WDR3, WDR36, WDR43, WDR75
